Source: Rummagene, which extracts columns of genes from supplementary tables. Genes are given as human symbols even where the study used another organism, and not in the table's order.

Genes (17): CD14, CD163, CD19, CD274, CD276, CD28, CD34, CD4, CTLA4, FOXP3, GZMB, HAVCR2, LAG3, PECAM1, PTPRC, TNFRSF18, VSIR
Column: 41467_2022_29659_MOESM5_ESM.xlsx-Analysis_CD45_segments-Unnamed_0; 41467_2022_29659_MOESM5_ESM.xlsx-Analysis_PanCK_segments-Unnamed_0
Caption: revealed the myeloid marker MHCII as the only protein upregulated following sympathectomy (Supplementary Data **2**)  Supplementary Data 2

Paper: PMC9007988
